Paper: PMC12677170
Source: Rummagene, which extracts columns of genes from supplementary tables. Genes are given as human symbols even where the study used another organism, and not in the table's order.

Column: mmc4.docx-0-Gene_Symbol1
Genes (25): SLC7A9 IL10 TNF MYF5 SLC43A2 CLDN3 IL2 OCLN TRIM63 TGFB1 MYOD1 SLC6A19 SLC15A1 IFNG ACTB CLDN1 IL17A MTOR RPS6KB1 RHEB TJP2 IL1B RPTOR MSTN SLC7A7
